Paper: PMC12505365
Source: Rummagene, which extracts columns of genes from supplementary tables. Genes are given as human symbols even where the study used another organism, and not in the table's order.

Column: ad-37-276-s001.xls-ad-37-276-s001-Supplementary_Table_1_The_sequence_of_primers
Genes (8): ELOVL1 ELOVL3 ELOVL4 ELOVL6 FASN FLG GAPDH IVL
